Paper: PMC8564895 (part 1 of 3)
Gene lists read by software from the paper's tables and supplementary files (Rummagene). Names were converted to human gene symbols, whatever the organism studied; row order is not kept.

Column: jciinsight-6-132335-s029.xlsx-Vec_sPIF_DM_CpGs-Unnamed_6
Caption: Supplemental data set 1
Genes (901): ABCA7 ABCG4 ABLIM2 ABR ACAA1 ACCS ACE ACHE ACOX2 ACP5 ADAMTS10 ADAMTS4 ADARB2 ADCY1 ADGRB1 ADGRF3 ADORA2B ADRA1B AFAP1 AFF3 AHCY AHR AIFM3 AJAP1 AKAIN1 ALDH1A3 ALG3 ALK AMBRA1 AMN ANHX ANK1 ANKEF1 ANKRD24 ANKRD63 ANO8 ANTKMT ANXA3 APCDD1 APH1A AQP3 ARC ARHGAP33 ARHGEF1 ARHGEF18 ARL5C ARPP21 ARSI ASAP2 ASCL4 ASGR2 ASIC3 ASTN2 ATF6B ATG2A ATP10A ATP2A3 ATP8A2 ATRNL1 B3GNT3 B3GNT6 BAGE BAIAP2 BCAS1 BCL11B BCL2L10 BCL2L2 BEGAIN BEND4 BEND5 BFAR BHLHA9 BHLHE23 BICD1 BICRA BMP2 BMP3 BMP7 BMP8B BNC1 BORCS6 BRINP1 BRSK1 BTBD2 C11orf68 C14orf180 C16orf82 C16orf89 C20orf144 C2CD4A C3orf70 C6orf118 C8orf82 C9orf50 CA10 CA12 CABP1 CACNA1B CACNA1C CACNA1E CACNA1G CACNA1I CACNG3 CACNG4 CALHM3 CAMTA2 CAPN12 CAPN15 CARD10 CARD11 CARHSP1 CBLN1 CCDC13 CCDC177 CCDC33 CCDC71L CCDC74A CD37 CD68 CD7 CDC42EP5 CDH23 CDH3 CDK5R2 CDKN1C CELF4 CELSR1 CEND1 CERK CFAP161 CFAP90 CGAS CHD5 CHD7 CHRDL1 CHRNA4 CHRNB2 CIAO3 CIDEA CIITA CIROZ CITED4 CLDN14 CLDN19 CLDN23 CLEC14A CLIC6 CLK3 CLVS2 CNN2 CNP COL16A1 COL1A1 COL20A1 COL23A1 COL4A2 COL5A3 COL9A2 COL9A3 COMMD6 COX19 CPEB1 CPEB2 CPNE5 CPNE7 CPSF1 CPXM2 CRACDL CRB2 CRBN CRELD2 CRHR2 CRISPLD2 CRKL CROCC CRTAC1 CRYBG1 CRYM CSPG4 CTNNA2 CTNND2 CTTN CX3CL1 CXCL1 CXCL14 CXCR2 CYB5D1 CYB5D2 CYP11A1 CYP1A2 CYP26B1 CYP27A1 CYP4F22 D2HGDH DBX1 DCAF4L2 DDHD1 DENND2C DHDDS DHRS3 DHRS7C DHX58 DISP3 DLG4 DLGAP1 DLGAP3 DLGAP4 DLK1 DLX2 DLX5 DMRT2 DNAH1 DNAH10 DNAH17 DNAH9 DNAJA4 DNAJC6 DNER DNMT1 DOCK1 DPP6 DPPA5 DPY19L2 DPYSL2 DRC3 DSP DUSP4 DUXA DYNLRB2 ECE1 ECE2 ECEL1 EEF1A2 EEPD1 EGFL6 EGR4 EIF4ENIF1 ELF3 EML1 EMX2 EN2 ENDOV ENPEP ENTPD8 EPB41L3 EPB41L4A EPHB6 EPSTI1 ESPNL ESR1 EVC2 EVX1 EVX2 EYA2 F2 FAHD1 FAM171A1 FAM184B FAM219B FAM90A1 FBXL15 FBXL16 FBXO17 FBXO43 FCER2 FCRL3 FEZF2 FGF12 FGF13 FGF14 FGF3 FGFR1 FIBCD1 FKBP5 FLT4 FNDC1 FOSB FOXA1 FOXD2 FOXD3 FOXD4L1 FOXK1 FOXL2 FRAS1 FREM2 FRMD1 FRMD4A FRMPD4 FUCA1 FURIN FZD1 FZD10 FZD9 GABRA2 GABRA5 GAK GALNT17 GARIN5B GAS2L2 GAS6 GASK1A GATA4 GATA5 GDPD5 GID8 GIMAP8 GIPC2 GJA8 GJB3 GJC3 GLB1 GLB1L2 GLB1L3 GLCCI1 GLYATL3 GNAI1 GNAL GNB4 GNB5 GP5 GPAT3 GPC6 GPR150 GPR176 GPR27 GPR37 GPR55 GRAP2 GRB2 GREB1 GREB1L GRIK2 GRIK5 GRIN2A GRIN2C GRIN2D GRIP2 GSTP1 GSX1 GTPBP3 GUCY2D GUCY2F GZMM H1-7 HCN4 HDAC5 HDGFL2 HELZ2 HES3 HES6 HEXIM2 HHIPL1 HID1 HIF3A HIP1 HLA-B HMX1 HOOK2 HOPX HOXA11 HOXA9 HOXB5 HOXC11 HOXC13 HOXC5 HPSE2 HR HSD11B1L HSPA12B HSPB7 HTR1E HTR7 HYDIN IFIH1 IGFALS IGSF21 IGSF9 IL16 IL17D IL1R1 IL22RA1 ILDR1 INSM1 INTS8 IPMK IQSEC3 IRF5 IRX2 IRX6 ISL1 ISLR2 ITGA3 ITGAE ITGAM ITGBL1 ITIH5 ITPKB ITPR3 ITPRID1 JAK3 JARID2 JPH4 KALRN KANK3 KBTBD11 KCNA1 KCNA7 KCNB2 KCNG1 KCNG3 KCNH2 KCNJ12 KCNK10 KCNK13 KCNK4 KCNK6 KCP KDM6B KIAA1614 KIDINS220 KIF19 KIF1A KIF1C KIF3C KIF7 KIRREL2 KLF14 KLF16 KLF17 KLHL18 KLRG2 KNDC1 KRT19 KRT84 LAMA1 LAMA3 LAMC3 LAMP3 LARGE2 LCK LCN10 LCN15 LCN8 LFNG LGI3 LGI4 LHFPL4 LHPP LHX1 LHX3 LIF LILRB4 LIN28A LINGO4 LMNB2 LOC728392 LONP1 LOXL2 LPAR3 LPCAT4 LRAT LRFN1 LRFN2 LRG1 LRP3 LRP8 LRRC14B LRRC26 LRRC37B LRRC43 LRRC8E LRRK1 LTB4R2 LTK LUC7L LYN LYPD3 LZTR1 LZTS1 MAF MAFB MAL2 MAP2K7 MAP3K10 MAP3K19 MAP7 MAPK14 MAPK4 MAPK8IP3 MARK2 MARVELD3 MAST4 MB MBLAC2 MBP MCF2L2 MCHR2 MCIDAS MED16 MEF2B MEFV MEGF6 MEIOB MEIS3 METTL24 MGAT3 MGAT5B MLXIPL MMP17 MMP9 MOCOS MON1A MORN1 MOV10 MRTFB MTCL1 MUC2 MUC5B MUCL3 MVB12A MVP MYBBP1A MYCN MYH7 MYLK3 N4BP1 NACAD NALF2 NANOS3 NAT16 NBEAL2 NDRG1 NDST1 NEBL NECTIN1 NECTIN4 NEK4 NEU2 NEURL1 NFASC NFATC1 NFATC4 NFIX NFRKB NIPAL2 NKAIN3 NKX1-2 NKX2-4 NKX2-8 NLGN1 NLGN3 NLGN4X NLRP12 NMBR NMNAT2 NOBOX NOD2 NOS1 NPB NPM2 NPNT NPTX2 NPW NR1H2 NR2F1 NR2F2 NSMF NTN1 NUDT11 NVL OAS2 OBSCN OCIAD2 OGFOD2 OLFM1 OLFM2 OLIG1 OPRK1 OR2Z1 OSCAR OTULINL P2RX1 PAK6 PAPLN PCDH10 PCDH17 PCDHB3 PCDHGA2 PCDHGA8 PCED1B PCIF1 PCSK2 PDE3A PDGFA PDGFB PDK4 PDLIM1 PDLIM2 PDLIM3 PDLIM7 PDX1 PDZD2 PENK PEX11G PFN1 PGAP4 PGCKA1 PGP PGR PHC1 PHETA2 PHF21A PHOX2B PHRF1 PI16 PICK1 PIF1 PIGQ PIK3R5 PISD PKD1L3 PKLR PKP4 PLCD1 PLCG2 PLCH2 PLEKHG5 PLPP4 PLXNA2 PLXNA4 PNPLA7 POGK POM121L12 POU4F2 PPFIA1 PPL PPP1R13L PPP1R36 PPP1R3G PRF1 PRKCE PRLHR PROB1 PRR18 PRRT2 PSCA PSD PSMB1 PSMG3 PSRC1 PTAFR PTGDS PTGR1 PTH1R PTOV1 PTPN9 PTPRF PTPRJ PTPRN PTPRT PXDN RAB11FIP4 RAB3IL1 RAB5A RADIL RAET1E RAP1GAP2 RAPGEFL1 RASAL1 RASGRP2 RASL10A RBBP8NL RBL1 RBPMS2 REM2 RER1 RERE RFX7 RFXANK RGCC RGL3 RGS12 RIMS3 RIPK3 RNF112 RNF223 RNF26 RNF43 RPL13 RPL31 RTP1 RWDD2A RXRA S100A13 S1PR1 SACK1H SALL1 SALL4 SAMD11 SASH3 SBK2 SCAND1 SCN3B SCRT1 SDC2 SDF4 SDHAF3 SDK1 SDR16C5 SEMA3B SEMA3F SEMA4C SEMA5A SEPTIN4 SERP2 SERPINA4 SERPINB1 SEZ6L2 SFRP2 SGK2 SGSM2 SH3BGRL2 SHANK1 SHISA6 SHISA9 SHOX SIGIRR SIGLEC15 SIRT2 SIX6 SKOR2 SLC12A5 SLC16A11 SLC16A13 SLC16A14 SLC1A2 SLC22A3 SLC25A27 SLC26A8 SLC29A4 SLC35D3 SLC35F1 SLC3A2 SLC45A1 SLC47A1 SLC4A2 SLC4A8 SLC52A1 SLC6A12 SLC6A17 SLC6A2 SLC6A20 SLC6A7 SLIT1 SLX4 SMAD9 SMCR8 SMIM20 SMURF1 SND1 SNX20 SNX22 SORCS1 SOX18 SOX2 SOX8 SP6 SP8 SPAG11B SPAG16 SPDYC SPEF1 SPEG SPIN3 SPMIP11 SPNS1 SRMS SRRM1 SRRM3 SRRM4 SRRT SSC5D ST6GAL2 ST8SIA5 STAC3 STK33 SYNDIG1 SYNPO SYT13 SYT5 SYT7 TAF6L TAFA5 TAMALIN TBC1D2 TBC1D9B TBX2 TCHH TDRD9 TELO2 TENM2 TENT5B TERT TFAP2B TFAP2C TFCP2L1 TH THSD7B TIAM2 TJP2 TLCD3B TLX3 TMC4 TMEM102 TMEM108 TMEM132D TMEM132E TMEM150B TMEM151B TMEM200C TMEM235 TMEM39B TMPRSS6 TNFRSF10A TNFRSF10D TNFSF12 TNK2 TNNT3 TOX2 TPO TRADD TRANK1 TRIL TRIM14 TRIM15 TRIM46 TRIM61 TRIM68 TRMT1 TRMU TRPC6 TRPM2 TRPM4 TRPV3 TSPAN18 TSPOAP1 TTBK1 TTC29 TTC39C TTLL10 TTLL13 TTN U2AF2 UBN1 UNC13A UNKL UPP1 UROC1 USE1 VAX1 VCL VIL1 VWC2 WDR17 WFIKKN2 WHRN WNK2 WNT10A WNT11 WNT2 WRAP53 XDH ZBTB48 ZBTB7C ZCCHC8 ZFC3H1 ZFR2 ZFTA ZGPAT ZIK1 ZIM2 ZMIZ2 ZNF135 ZNF213 ZNF217 ZNF280D ZNF317 ZNF362 ZNF414 ZNF462 ZNF469 ZNF574 ZNF595 ZNF620 ZNF669 ZNF688 ZNF689 ZNF835 ZNF837 ZSCAN21 ZSWIM5

Column: jciinsight-6-132335-s029.xlsx-Vec_sPIF_DM_CpGs-Unnamed_7
Caption: Supplemental data set 1
Genes (2275): AAK1 AAMP ABAT ABCA12 ABCA13 ABCB1 ABCC4 ABCG4 ABHD1 ABHD12B ABHD14A ABI3BP ABL1 ABL2 ABLIM1 ABLIM2 ABO ABR ABTB2 ACACA ACACB ACAN ACAP1 ACAP2 ACBD3 ACE ACER1 ACHE ACOT7 ACOXL ACP5 ACTL8 ACTN1 ACTN4 ACTR1B ACTR3B ADAM19 ADAMTS13 ADAMTS14 ADAMTS17 ADAMTS2 ADAMTSL3 ADAP1 ADARB2 ADAT1 ADCK2 ADCK5 ADCY1 ADCY3 ADCYAP1R1 ADD2 ADGB ADGRA1 ADGRB1 ADGRD1 ADGRF3 ADGRG1 ADGRG2 ADGRL2 ADSS1 AFAP1 AFAP1L2 AFDN AFF2 AFF3 AGAP1 AGAP2 AGBL1 AGBL4 AGO2 AGPAT3 AGXT AHCTF1 AHCY AHCYL1 AHNAK AHNAK2 AHRR AIFM3 AIRE AJAP1 AK5 AKAIN1 AKAP12 AKAP17A AKNAD1 AKT1S1 ALDH1A2 ALDH1L1 ALDH3B1 ALDH4A1 ALG1 ALG9 ALK ALOX12B ALOXE3 ALPK3 AMD1 AMPD1 AMPD3 AMPH AMTN ANAPC16 ANAPC2 ANGPT4 ANK2 ANKH ANKRD11 ANKRD16 ANKRD24 ANKRD30BL ANKRD34C ANKRD54 ANKRD55 ANKS1B ANO1 ANO2 ANOS1 ANTXR1 AOC1 AP1M1 AP2A2 AP2B1 APAF1 APBA2 APBB1IP APC2 APCDD1 APH1A APOBEC1 APOBEC3A_B APOO APPBP2 AQP12B AQP8 ARAP1 ARAP3 ARFGAP1 ARFGEF3 ARHGAP1 ARHGAP10 ARHGAP15 ARHGAP21 ARHGAP22 ARHGAP25 ARHGAP26 ARHGAP39 ARHGAP45 ARHGEF1 ARHGEF10L ARHGEF18 ARHGEF3 ARHGEF37 ARHGEF4 ARID1B ARID3A ARIH2 ARMC7 ARMC9 ARMH4 ARNT2 ARPC1B ARRDC1 ARSL ARTN ASAP3 ASB3 ASCL2 ASGR2 ASIC1 ASIC2 ASPG ASS1 ASTN2 ASXL3 ATAD3B ATF7IP2 ATG7 ATG9A ATOSA ATP10A ATP12A ATP2A1 ATP2A3 ATP2B2 ATP6V1H ATP8A1 ATP8A2 ATP8B3 ATP9A ATRNL1 ATXN7L1 AXL AZIN1 B3GAT1 B3GAT2 B3GLCT B3GNT2 B3GNT4 B4GALNT2 BAGE3 BAHCC1 BAIAP2 BAIAP2L1 BANP BASP1 BAZ1B BAZ2A BCAR1 BCAS4 BCL11B BCL7A BCR BEAN1 BEGAIN BEND4 BICC1 BICD1 BIN3 BLK BLVRB BMP7 BMP8A BMPR1B BNC1 BNIP3 BOLA2 BOP1 BORCS5 BPIFB1 BRCA1 BRINP1 BRSK2 BTD C10orf90 C11orf16 C11orf87 C16orf96 C1QL1 C1orf146 C1orf94 C2CD3 C3 C7orf57 C8orf74 C9orf85 CA12 CA4 CA5A CA6 CA7 CABIN1 CABLES2 CABP1 CACNA1A CACNA1C CACNA1G CACNA1H CACNA1I CACNA2D1 CACNA2D3 CACNA2D4 CACNB2 CACNB4 CACNG4 CADM2 CADM3 CALN1 CAMK1D CAMK2B CAMKMT CAMSAP1 CAMSAP3 CAMTA1 CAMTA2 CAPN15 CAPN8 CAPZB CARD10 CARD11 CARHSP1 CARM1 CARS2 CAST CASZ1 CBFA2T3 CBL CCDC146 CCDC149 CCDC154 CCDC177 CCDC183 CCDC27 CCDC33 CCDC40 CCDC60 CCDC63 CCDC69 CCDC74B CCDC85A CCDC85C CCDC9 CCN4 CCND1 CCND3 CCNJL CCNQ CCNY CCPG1 CCR3 CCSAP CD163L1 CD1D CD22 CD300E CD300LG CD37 CD99 CDA CDC42EP4 CDH11 CDH12 CDH15 CDH18 CDH22 CDH23 CDH3 CDH4 CDKL5 CDKN1C CDX1 CDX2 CEACAM3 CECR2 CELF1 CELF3 CELF4 CELF5 CELF6 CELSR3 CENPP CEP72 CERS4 CES5A CFAP161 CFAP210 CFAP221 CFAP263 CFAP36 CFAP46 CFAP57 CFAP61 CFAP69 CFAP73 CFAP74 CFAP77 CHCHD6 CHD2 CHD5 CHD7 CHD9 CHEK2 CHL1 CHLSN CHN1 CHN2 CHP1 CHPT1 CHRM5 CHRNA4 CHST4 CHTOP CIAO3 CIB1 CIB2 CIDEA CIITA CIMAP2 CIMIP7 CITED2 CKM CLCNKA CLDN11 CLDN14 CLDN16 CLDN19 CLDN20 CLEC18C CLEC2L CLN6 CLPSL1 CLPTM1L CLTCL1 CLU CLYBL CMTM4 CNBD1 CNGB1 CNOT12 CNST CNTFR CNTN1 CNTN3 CNTNAP2 CNTNAP3 CNTNAP4 COBLL1 COG4 COIL COL13A1 COL17A1 COL18A1 COL1A1 COL22A1 COL23A1 COL26A1 COL27A1 COL4A4 COL5A1 COL5A2 COL5A3 COL6A2 COL9A2 COLEC12 COLQ COMMD6 COMP COPZ1 COQ6 CORO2A CORO7-PAM16 COX10 COX7B2 COXFA4L2 CP CPA6 CPAMD8 CPEB1 CPEB2 CPEB3 CPLANE1 CPLX1 CPLX2 CPM CPNE7 CPPED1 CPXM2 CPZ CR1 CRACDL CREB3L3 CRHR1 CRHR2 CRISPLD2 CRLF2 CRTC1 CRYBB1 CRYBB3 CRYL1 CRYM CSMD1 CSMD2 CSMD3 CSNK1A1 CSNK1D CSNK1G2 CSPG5 CSRNP1 CTBP1 CTBP2 CTDP1 CTDSPL2 CTIF CTNNA3 CTNNBIP1 CTSH CTSZ CUBN CUL4A CUX1 CUX2 CWC25 CWH43 CYB561 CYB5D1 CYFIP1 CYP11A1 CYP11B1 CYP17A1 CYP24A1 CYP2A6 CYP2A7 CYP2C19 CYP46A1 CYTH1 CYTIP D2HGDH DAB1 DACH2 DAGLA DAZAP1 DBX1 DCAF10 DCC DCUN1D1 DDAH1 DDX49 DDX51 DDX6 DENND2A DENND2B DENND2C DENND6B DEPDC5 DFFB DGCR2 DGKI DGLUCY DHH DHRS7C DIAPH3 DIDO1 DIP2C DISP3 DLG2 DLG4 DLG5 DLGAP1 DLGAP2 DLGAP4 DLK2 DMD DMKN DMRT1 DNAAF5 DNAH10 DNAH17 DNAH2 DNAH3 DNAH9 DNAI7 DNAJA4 DNAJC10 DNAJC18 DNAJC25-GNG10 DNAJC4 DNAJC6 DND1 DOCK1 DOCK11 DOCK2 DOCK8 DOK2 DOK5 DPP6 DPP8 DPP9 DPPA5 DPYS DPYSL2 DPYSL3 DRAM1 DRC10 DRC11 DRD2 DSC3 DSCAM DSCAML1 DSN1 DSP DTD1 DTNB DUSP3 DUSP4 DYNC2H1 DYNC2I1 DYRK1A DYRK1B DYSF ECE1 ECE2 ECHDC1 ECHDC2 ECI1 ECRG4 EDAR EEIG1 EEPD1 EFCAB11 EFCAB5 EFEMP2 EFNA3 EFNA4 EFNB2 EFTUD2 EGF EGFL7 EGFLAM EGLN3 EHBP1 EHMT1 EIF2AK3 EIF3D EIF4E3 EIF4EBP1 ELANE ELAPOR1 ELFN2 ELK3 ELL ELMO1 EMG1 EML1 EML2 EML6 EN1 ENAH ENOX1 ENPP6 ENTREP1 EPAS1 EPB41L1 EPB41L3 EPB41L5 EPCAM EPG5 EPHA10 EPHA2 EPHA8 EPHB1 EPHB2 EPHX4 EPN2 ERCC1 ERCC6L2 ERGIC1 ERICH6B ESCO1 ESPNL ESR1 ESRP1 ETFA ETV6 EVC EVC2 EVI5 EXD3 EXOC3L2 EXOC6B EXTL1 EYA2 EYA3 EYS F13A1 FA2H FAAH2 FAAP20 FADS6 FAF1 FAM107B FAM110B FAM124A FAM171A2 FAM184A FAM184B FAM20C FAM3D FAM53B FAM81A FANCA FANCC FARP1 FARP2 FAT1 FBLIM1 FBLN1 FBLN5 FBLN7 FBN2 FBN3 FBP1 FBRSL1 FBXL12 FBXL16 FBXL4 FBXO24 FBXO25 FBXO36 FBXW11 FCER2 FCRL3 FERMT1 FGD5 FGF12 FGF13 FGF14 FGF18 FGFR1 FGFR3 FGGY FGR FHAD1 FHIT FHOD3 FIBCD1 FKBP5 FKBP6 FLI1 FLNA FLT1 FLT3 FLT4 FLYWCH1 FMNL1 FOS FOXB1 FOXF2 FOXK1 FOXK2 FOXL2NB FOXN1 FOXN3 FOXP1 FOXP2 FRAS1 FRG1 FRMD1 FRMD4A FRMD6 FRMPD4 FSCN2 FSTL4 FSTL5 FUT8 FXYD6-FXYD2 FZR1 GABARAPL1 GABBR2 GABRA2 GABRA4 GABRA5 GABRB3 GABRE GABRG2 GABRG3 GAD2 GAK GALM GALNS GALNT13 GALNT14 GALNT17 GALNT2 GALNT9 GAP43 GAS6 GAS7 GASK1A GATA2 GATA4 GATA5 GBA3 GCGR GCK GCKR GCM1 GCNT2 GDA GDF10 GDF6 GFI1 GFOD1 GFPT2 GFRA2 GGT1 GGT7 GJC1 GLB1L2 GLI1 GLI2 GLIS1 GLIS3 GLRA3 GLT1D1 GMDS GMEB2 GNA12 GNA14 GNA15 GNAL GNAO1 GNAS GNAZ GNG2 GNG4 GNG7 GOPC GPC6 GPM6A GPNMB GPR153 GPR158 GPR17 GPR180 GPR26 GPR50 GPS1 GPSM1 GPT2 GRAMD1B GRAMD2A GRAMD4 GRAPL GRB10 GRB7 GREB1 GREB1L GRHL2 GRIA2 GRID1 GRID2 GRID2IP GRIK1 GRIK2 GRIK3 GRIK4 GRIK5 GRIN2A GRIN2D GRIP1 GRIP2 GRK4 GRM4 GRM5 GRM7 GRM8 GRTP1 GSE1 GSK3B GSN GTF2I GTF3C5 GTPBP6 GUCY2D GYPC GYS1 H2BC18 HACD1 HAPLN2 HAS3 HBG2 HCK HCN2 HCN4 HDAC4 HDAC9 HEATR5A HEBP1 HECW1 HECW2 HEG1 HERC2 HES6 HEXB HEXD HEYL HFE HHIPL1 HIP1R HKDC1 HLA-B HLA-G HLCS HMGN4 HNF1B HNRNPL HOPX HOXA3 HOXC12 HOXC4 HP1BP3 HPCAL1 HPD HPSE2 HR HRH1 HRH2 HS1BP3 HS3ST2 HS3ST3A1 HS6ST1 HS6ST3 HSCB HSD11B1L HSPA9 HSPB7 HSPBAP1 HSPG2 HTR1E HTR3B HTRA1 HYDIN HYKK IBA57 IBTK ICA1 ICE2 IDUA IFNL4 IFT140 IFT52 IGDCC3 IGF2BP2 IGFBP5 IGLON5 IGSF1 IGSF21 IKBKB IKBKE IL12RB1 IL16 IL17REL IL1R1 IL1RAPL1 IL31RA IL3RA IL40 ILDR2 IMPG1 INPP4A INPP4B INPP5A INPPL1 INSC INSR INTS1 INTS15 IPCEF1 IQCK IQCN IQGAP2 IQSEC1 IRAK1BP1 IREB2 IRF4 IRS2 IRX4 ISL1 ITGA11 ITGAD ITGAE ITGAM ITGAX ITGB3 ITGBL1 ITPK1 ITPKB ITPRID1 JAG1 JAK3 JAKMIP1 JAKMIP2 JAKMIP3 JARID2 JAZF1 JPH3 JUP KALRN KANK1 KANK4 KANSL2 KATNAL1 KATNIP KAZN KCNA2 KCNA6 KCND2 KCND3 KCNG1 KCNIP1 KCNIP3 KCNJ12 KCNJ2 KCNJ5 KCNJ6 KCNK10 KCNK13 KCNK17 KCNMA1 KCNN1 KCNN3 KCNQ1 KCNQ2 KCNT1 KCP KCTD1 KCTD2 KHDRBS3 KIAA0232 KIAA0825 KIAA1217 KIAA1671 KIDINS220 KIF1A KIF25 KIF26A KIF6 KIFC2 KIFC3 KIRREL3 KL KLC1 KLHL21 KLHL25 KLHL29 KLHL35 KLHL40 KLHL6 KLK6 KMT2C KMT5C KNDC1 KPNB1 KREMEN1 KRT31 KRT32 KRT8 KSR2 L2HGDH L3MBTL4 LAIR2 LAMA3 LAMC3 LARP4B LATS2 LCA5 LCN8 LDAF1 LDLRAD3 LDLRAD4 LGALS9C LGI4 LGMN LHX4 LHX5 LHX8 LHX9 LIG1 LILRB3 LIMS2 LINGO1 LINGO2 LIPA LMF1 LMO1 LMO2 LMO7 LMOD1 LMTK1 LMTK2 LMTK3 LOXL3 LPCAT1 LPIN1 LPP LRCH3 LRCOL1 LRFN2 LRMDA LRP1B LRP2 LRP8 LRRC2 LRRC27 LRRC37B LRRC43 LRRC4B LRRC8E LRRK1 LSP1 LTBP1 LTBP4 LTBR LTK LUC7L LUZP2 LVRN LYPD4 MACF1 MACO1 MACROD1 MACROD2 MAD1L1 MAEA MAF1 MAGI2 MAL MALL MAML2 MAN2A1 MANBA MAP2K3 MAP2K7 MAP3K13 MAP3K14 MAP3K15 MAP3K19 MAP3K4 MAP4K4 MAP6 MAP7 MAP7D2 MAPK4 MAPK8IP3 MAPKAPK2 MAPRE3 MAPT MARCHF10 MARF1 MAST4 MBOAT7 MBP MCAT MCC MCCC1 MCF2L MCF2L2 MCHR2 MCM3 MCPH1 MCTP1 MDGA1 MDH2 MDM4 MED16 MED4 MEFV MEGF6 MEIKIN MEIOB MEIS3 MEST METTL24 MFN2 MGAT3 MGAT4A MGAT4C MGAT5B MGMT MGRN1 MGST2 MIB1 MICAL2 MICAL3 MICALL1 MICOS10-NBL1 MIDN MIGA2 MKNK2 MLC1 MLLT1 MLPH MMEL1 MMP15 MMP21 MMP28 MMP9 MN1 MOB2 MOK MORC3 MOV10 MOXD1 MPHOSPH9 MPL MPPED1 MPPED2 MRC2 MRPL1 MRPL30 MRPL4 MRPS17 MS4A5 MSH2 MSI2 MSLN MSRA MT1A MTA3 MTARC1 MTCL1 MTCL2 MTFR1 MTG1 MTHFD1 MTHFD1L MTMR10 MTMR7 MTSS1 MTURN MTUS1 MTUS2 MUC2 MUC22 MUC4 MUC5B MX2 MYBL2 MYBPC2 MYC MYEF2 MYEOV MYH15 MYH7B MYH9 MYLK3 MYO10 MYO16 MYO1D MYO1F MYO3A MYO3B MYO5B MYO5C MYO6 MYO7A MYOC MYOM2 MYRF MYRIP MYT1L MYZAP NAALADL2 NACC1 NACC2 NADSYN1 NAGS NAIP NALF1 NANOG NAPG NAV2 NBEA NBPF20 NBPF8 NCAM2 NCAN NCAPD3 NCK2 NCKAP5 NCOR2 NCS1 NDRG1 NDRG2 NDST4 NEBL NECAB2 NECAB3 NEGR1 NEK3 NEK5 NEK6 NELL1 NELL2 NEU4 NEURL3 NFAM1 NFASC NFATC1 NFATC2 NFATC4 NFIC NFIX NGB NGEF NGF NHLH2 NHSL1 NIBAN2 NIPAL3 NKAIN1 NKAIN2 NKAIN4 NKAP NKD1 NKIRAS1 NKX2-3 NKX6-3 NLE1 NLGN1 NLGN4X NLRP12 NLRP13 NLRP6 NLRP7 NLRP9 NMS NOL4L NOP16 NOS1 NOS2 NOSIP NOVA1 NOXA1 NPAS1 NPAT NPEPL1 NPEPPS NPM2 NPNT NPTXR NR1H2 NR2E1 NR4A1 NR5A2 NRG1 NRG3 NRROS NRXN3 NSD1 NSD2 NSG1 NSG2 NSMCE2 NSMCE4A NT5DC2 NTF3 NTM NTN1 NTNG1 NTNG2 NTRK1 NTSR1 NTSR2 NUBP1 NUDT4 NUDT8 NUP210 NXN NYX OAF OASL OCA2 ODAD2 OGDHL OLFM2 ONECUT1 ONECUT2 ONECUT3 OPA3 OPCML OPN4 OPRL1 OR9Q1 OSBPL1A OSBPL2 OSBPL5 OSBPL7 OSGIN1 OSR2 OSTF1 OTOG OTUD4 OTUD7A OVOL2 P2RX1 PACRG PACS1 PACSIN1 PACSIN2 PAIP2B PAK5 PAK6 PALLD PALM PANK4 PAOX PAPLN PAQR5 PARD3 PARD3B PARL PARN PARVG PATJ PAX5 PAX6 PAX7 PAX8 PAX9 PBX1 PBX3 PCDH1 PCDH15 PCDH7 PCDHGA1 PCED1B PCGF2 PCSK1 PCSK2 PCSK6 PDCD2L PDCL2 PDE10A PDE11A PDE2A PDE3A PDE4C PDE4D PDE6A PDE9A PDGFA PDGFRA PDLIM1 PDLIM7 PDSS2 PDXDC1 PDZD2 PEBP4 PEMT PERM1 PFKFB3 PFKFB4 PFKP PGLYRP2 PGR PHACTR1 PHACTR3 PHC1 PHF13 PHF20 PHF21A PHF21B PHKA1 PHOSPHO2-KLHL23 PIAS1 PICK1 PIEZO1 PIEZO2 PIGQ PIGU PIK3R5 PIP4K2A PIP5K1B PIP5K1C PISD PITPNA PITPNC1 PITPNM3 PITX2 PJA1 PKD1L2 PKIG PKN1 PKNOX2 PKP1 PKP4 PLA2G4A PLA2G4E PLA2R1 PLAAT4 PLCG2 PLCH2 PLCXD2 PLD5 PLEC PLEKHA6 PLEKHA7 PLEKHG4B PLEKHH1 PLEKHH3 PLIN4 PLIN5 PLOD3 PLPP2 PLPPR1 PLS3 PLXNA2 PLXNA4 PLXNC1 PMEPA1 PMF1 PMP22 PNLIPRP2 PNPLA1 PNPLA6 POC1A PODN POU2F3 POU6F2 PPARA PPARGC1A PPARGC1B PPCDC PPFIA3 PPIL6 PPM1E PPM1H PPP1R12C PPP1R13B PPP1R13L PPP1R16B PPP1R37 PPP2R2A PPP2R2B PPP2R2C PPP2R5A PPP2R5B PPT1 PRAP1 PRDM11 PRDM14 PRDM15 PRDM16 PRDM2 PRDM6 PRELID2 PREX1 PRKAB1 PRKAG2 PRKAR1A PRKAR1B PRKCB PRKCE PRKCH PRKCQ PRKCZ PRKG1 PRKN PRKX PRMT1 PRMT8 PROC PROK2 PROM1 PRPSAP2 PRR12 PRR14L PRR15 PRR16 PRR5-ARHGAP8 PRRX1 PRRX2 PRSS41 PRSS50 PRTG PRTN3 PRUNE2 PSD PSD2 PSD3 PSG6 PSMD4 PSMG2 PSRC1 PTAFR PTCHD4 PTEN PTGES3L-AARSD1 PTGIS PTK2 PTPN14 PTPN5 PTPRD PTPRE PTPRF PTPRK PTPRM PTPRN2 PTPRO PTPRT PUDP PVR PXDC1 PXDN PXT1 PYGB PYROXD2 PYY QPRT QSOX2 QTGAL RAB11FIP3 RAB11FIP4 RAB36 RAB6B RAB8B RABGEF1 RAD51B RADIL RAET1L RAI1 RALGPS1 RAMP1 RAMP3 RAP1A RAP1GAP2 RAPGEF1 RAPGEF3 RAPGEF5 RARA RARB RARG RARRES1 RARRES2 RASA3 RASAL1 RASAL3 RASGEF1A RASGEF1B RASGEF1C RASGRF2 RASGRP2 RASGRP3 RAVER1 RBBP8NL RBFOX1 RBFOX3 RBL1 RBM20 RBM47 RBMS1 RBMS3 RBPMS RBPMS2 RCAN3 RCC1 RCVRN REEP2 REPIN1 RET RETREG1 RFX4 RFX8 RGL3 RGPD4 RGS18 RGS3 RGS7BP RGS9 RHBDL2 RHOU RHPN2 RIBC2 RILPL1 RIMBP2 RIMS3 RIPK4 RIPOR3 RIT2 RMND5A RNASE11 RNASE2 RNASET2 RNF103-CHMP3 RNF11 RNF122 RNF130 RNF150 RNF157 RNF166 RNF167 RNF169 RNF17 RNF175 RNF180 RNF220 RNF4 RNFT2 ROBO1 ROR2 RORA RORB ROS1 RPGRIP1 RPH3A RPL13 RPL31 RPS6KA2 RPTOR RREB1 RRP7A RSPH1 RSPO4 RTBDN RTEL1 RTL9 RTN1 RTN2 RTN4RL1 RUBCN RUNX1 RUNX3 RWDD2A RXRA RYR2 RYR3 S100Z S1PR2 SACK1E SACK1F SACK1H SALL1 SAMD10 SAMD11 SAMD14 SAMD3 SAMD4B SAMD5 SAMHD1 SAMM50 SASH1 SBF1 SBK1 SBNO2 SCAMP5 SCARA5 SCD5 SCFD2 SCN3B SCNN1B SCNN1D SCNN1G SCP2 SCTR SCUBE1 SDHAF3 SDK1 SDK2 SDR16C5 SDR9C7 SEC14L1 SEC14L5 SEC16A SEC31A SEC31B SECTM1 SEL1L3 SELENOM SELENOO SEMA3B SEMA5A SEMA6B SEMA6D SEMA7A SENP3 SENP8 SEPTIN12 SEPTIN4 SEPTIN9 SET SETBP1 SETD9 SEZ6 SFRP1 SFXN1 SGCD SGCZ SGMS2 SH2D3A SH3BGR SH3BP2 SH3BP5 SH3PXD2A SH3PXD2B SH3RF3 SH3TC2 SHANK1 SHANK2 SHANK3 SHB SHBG SHC2 SHC3 SHISA4 SHISA6 SHISA9 SHISAL1 SHISAL2B SHLD1 SHOX SHROOM4 SIAH1 SIK2 SIL1 SIPA1L1 SIPA1L3 SIRAL2 SIRT2 SKI SKOR1 SKOR2 SLBP SLC12A5 SLC12A6 SLC12A7 SLC12A8 SLC13A3 SLC16A3 SLC19A1 SLC1A2 SLC1A7 SLC22A23 SLC22A3 SLC22A8 SLC24A2 SLC24A3 SLC25A21 SLC25A27 SLC25A28 SLC25A34 SLC26A4 SLC26A9 SLC27A5 SLC29A3 SLC29A4 SLC2A10 SLC2A11 SLC2A5 SLC2A9 SLC30A6 SLC30A8 SLC34A3 SLC35B2 SLC35F1 SLC35H1 SLC37A1 SLC38A10 SLC38A3 SLC38A9 SLC39A11 SLC39A13 SLC43A3 SLC47A1 SLC4A11 SLC4A8 SLC52A1 SLC67A1 SLC6A19 SLC6A2 SLC6A20 SLC6A3 SLC6A4 SLC6A9 SLC8A2 SLC9A3 SLCO1B3 SLCO3A1 SLCO5A1 SLFN12L SLIT1 SLIT3 SLITRK4 SLX4 SLX4IP SMAD6 SMAD9 SMG6 SMOC2 SMURF1 SND1 SNTB1 SNTG2 SNX2 SNX20 SNX22 SNX29 SNX33 SOHLH1 SORBS2 SORBS3 SORCS1 SORCS2 SORCS3 SOSTDC1 SOX5 SOX9 SP1 SP140L SP6 SP7 SPAG1 SPAG11B SPAG16 SPATA16 SPATA17 SPATA22 SPATA3 SPATS1 SPDEF SPECC1L SPEG SPHK1 SPHK2 SPIN1 SPINK5 SPINT1 SPNS2 SPON1 SPPL2B SPRED2 SPSB3 SPTB SPTBN4 SQOR SQSTM1 SRCIN1 SRGN SRL SRRM3 SRSF5 SS18L1 SSBP3 SSH2 SSTR5 SSU72 SSUH2 ST18 ST3GAL2 ST6GALNAC2 ST6GALNAC3 ST6GALNAC5 ST7 ST8SIA2 ST8SIA3 ST8SIA5 STAB1 STAC2 STARD9 STK10 STK3 STK32C STK33 STMN2 STMN3 STMND1 STPG1 STX2 STX8 STXBP2 STXBP6 STYX SUFU SULF2 SULT2A1 SULT4A1 SUMF1 SUN1 SUN2 SURF6 SUSD4 SV2B SV2C SVOPL SYCE1 SYCE2 SYCP2L SYN2 SYN3 SYNCRIP SYNDIG1 SYNGAP1 SYNJ2 SYNPO SYNPO2 SYNPR SYT1 SYT12 SYT17 SYT6 SYT7 SYT8 SYT9 SYTL3 TACC2 TAF7L TAFA2 TAFA5 TALDO1 TAPBP TBATA TBC1D1 TBC1D16 TBC1D2 TBC1D22B TBCD TBX10 TBX5 TBXA2R TBXT TCEA2 TCEA3 TCERG1L TCF21 TCF7L1 TCF7L2 TCIRG1 TCN2 TCP11 TDRD10 TDRD12 TDRP TEAD4 TECPR1 TENM1 TENM2 TENM3 TENM4 TERT TEX101 TEX11 TEX36 TF TFAP2B TFAP2C TFAP2D TFCP2L1 TFEB TG TGFB1I1 TGFBR3 TGM1 TGM7 THBS2 THSD4 THSD7B TIAM2 TIMM44 TJP2 TJP3 TLE2 TLL2 TM6SF1 TMC1 TMC6 TMEM130 TMEM131 TMEM131L TMEM132B TMEM132C TMEM132D TMEM143 TMEM14B TMEM150B TMEM150C TMEM151B TMEM161A TMEM184A TMEM201 TMEM217 TMEM229B TMEM232 TMEM255A TMEM255B TMEM273 TMEM33 TMEM41B TMEM43 TMEM9 TMEM92 TMOD1 TMPRSS4 TMPRSS6 TMUB2 TNFRSF13B TNFSF9 TNIK TNK2 TNN TNR TNRC18 TNRC6B TNRC6C TNS1 TNXB TOM1 TOM1L2 TOPBP1 TOR4A TP53I11 TP73 TPGS1 TPO TPPP TPRG1 TPRG1L TRABD2A TRAF1 TRAF2 TRAK1 TRAPPC3 TRAPPC9 TRARG1 TRDN TRIM4 TRIM5 TRIM58 TRIM67 TRIM71 TRIM72 TRIML1 TRIO TRIP12 TRIP13 TRMT9B TRMU TRPC3 TRPC5 TRPM2 TRPM3 TRPM4 TRPM6 TRPM8 TSFM TSGA10IP TSHZ2 TSNARE1 TSPAN11 TSPAN9 TSPEAR TTBK1 TTC39A TTC7A TTL TTLL10 TTLL11 TTLL6 TTLL9 TTYH3 TUBA1C TUBAL3 TUBB3 TUBGCP2 TULP1 TVP23A TXNRD1 TXNRD2 TYK2 U2SURP UBALD1 UBE2G1 UBE2QL1 UBR5 UBXN2A UBXN7 UNC5A UNC5B UNC93A UPK1A UQCC4 USP10 USP15 USP35 USP6 USP7 UTP4 UTS2 UVRAG UVSSA VAC14 VAMP2 VASN VASP VAT1L VAV1 VAV2 VCF2 VCL VDR VGLL4 VILL VIPR2 VIT VPS53 VRK2 VSIG8 VSTM2L VSTM4 VWA3B VWA5B1 WARS2 WASF2 WDFY4 WDR17 WDR27 WDR31 WDR62 WDR70 WHRN WIPF3 WNK2 WNT3A WNT4 WNT7A WNT9B WSCD1 WT1 WTIP WWC1 WWOX XKR6 XPC XXYLT1 YEATS2 YJU2B YPEL2 YTHDF2 ZAN ZBP1 ZBTB16 ZBTB20 ZBTB46 ZBTB48 ZBTB7C ZC3H3 ZCCHC14 ZDBF2 ZFHX4 ZFP62 ZFP64 ZFPM1 ZFR2 ZFYVE26 ZFYVE28 ZG16B ZHX2 ZMAT4 ZMIZ1 ZMIZ2 ZMPSTE24 ZNF136 ZNF185 ZNF208 ZNF236 ZNF26 ZNF329 ZNF331 ZNF34 ZNF365 ZNF385B ZNF385D ZNF415 ZNF423 ZNF44 ZNF496 ZNF500 ZNF516 ZNF532 ZNF536 ZNF544 ZNF566 ZNF581 ZNF589 ZNF592 ZNF605 ZNF618 ZNF653 ZNF664-RFLNA ZNF69 ZNF695 ZNF707 ZNF710 ZNF714 ZNF732 ZNF765 ZNF777 ZNF813 ZNF875 ZNF880 ZNG1B ZNHIT3 ZNRF1 ZP3 ZSCAN1 ZSCAN21
